Gene lists read by software from the paper's tables and supplementary files (Rummagene). Names were converted to human gene symbols, whatever the organism studied; row order is not kept.

Genes (65): AGRP, ARID3A, C2, C8A, C8B, C8G, CCL20, CD55, CDH1, CFB, COL18A1, COL23A1, CSF3, CTSS, CTSV, CTSZ, CXCL16, CXCL2, CXCL3, ECM1, EFEMP1, EREG, FGF2, FGFR2, FSTL1, FSTL3, FTH1, FTL, HBEGF, HK2, IGFBP3, IGFBP5, IGFBP6, IL6, LAMA1, LAMB1, LAMC1, LRIG3, LRP8, LTBP4, LTBR, LYN, MET, MICA, MICB, MMP1, MMP13, MPO, NRP1, NTN4, PDGFRA, PLAUR, PPBP, PSMA6, ROBO2, S100A9, SAA1, SIRPA, SLPI, SNX4, SPARC, STC1, THBS1, TNC, VSIR
Column: 12950_2022_323_MOESM1_ESM.docx-0-Protein
Caption: Human bronchial epithelial cells (HBEC)-3KT (ATCC CRL-405**1**)  Additional file 1

Paper: PMC9749191
